Paper: PMC8789201 (part 1 of 2)
Source: Rummagene, which extracts columns of genes from supplementary tables. Genes are given as human symbols even where the study used another organism, and not in the table's order.

Column: JEM_20211295_DataS1.xlsx-all_interactions-prey
Caption: value <0.05 in ≥1 of the 5 conditions of stimulation (Fig. 2 A and **Data S1**)  lists the bait–prey interactions identified in the SLP-76, VAV1, ZAP-70, and LAT interactomes of CRISPR/Cas9-edited and expanded human primary CD4+ and CD8+ T cells  Click here for additional data file
Genes (1209): A1BG, A2M, A2ML1, ACAA2, ACACA, ACADVL, ACAP1, ACAT1, ACO2, ACP1, ACP3, ACTA1, ACTA2, ACTB, ACTBL2, ACTC1, ACTG1, ACTG2, ACTL6A, ACTN1, ACTN3, ACTN4, ACTR1A, ACTR2, ACTR3, ADA, ADD1, ADD3, ADGRE5, ADH1C, ADRM1, AGT, AHCY, AHNAK, AHSA1, AHSG, AIFM1, AK1, AK2, AKNA, AKR1A1, ALDH9A1, ALDOA, ALDOC, ALOX12B, ALOX5AP, ALYREF, AMY2A, ANKHD1, ANKLE2, ANKRD44, ANP32A, ANP32B, ANP32E, ANXA1, ANXA11, ANXA2, ANXA3, ANXA4, ANXA5, ANXA6, ANXA7, APBB1IP, APEH, APMAP, APOA1, APOA2, APOA4, APOB, APOBEC3F, APOBEC3G, APOC3, APOD, APOE, APOH, APOL2, APRT, ARCN1, ARF1, ARF3, ARF6, ARG1, ARHGAP25, ARHGAP30, ARHGAP45, ARHGAP9, ARHGDIA, ARHGDIB, ARHGEF1, ARHGEF17, ARHGEF6, ARL6IP5, ARPC1A, ARPC1B, ARPC2, ARPC3, ARPC4, ARPC5, ARPC5L, ASAH1, ASPRV1, ASXL1, ATAD3A, ATAD3B, ATAD3C, ATIC, ATL3, ATP1A1, ATP1B3, ATP2A1, ATP5F1A, ATP5F1B, ATP5F1C, ATP5F1D, ATP5MF, ATP5PB, ATP5PD, ATP5PO, ATP6V1A, ATXN2L, AZGP1, B2M, BAG2, BAX, BCAP31, BCLAF1, BLMH, BPIFA1, BPIFA2, BPIFB1, BSG, BST2, BTN1A1, BZW1, C1QBP, C2CD2L, C4A, C4B, C4BPA, C6orf58, CA6, CAB39, CACNB3, CAD, CALM3, CALML3, CALML5, CALR, CALU, CAMK2B, CAMSAP2, CAND1, CANX, CAP1, CAPG, CAPN1, CAPN2, CAPNS1, CAPZA1, CAPZA2, CAPZB, CASP14, CASP3, CAST, CAT, CBFB, CBLB, CBX3, CCAR2, CCT2, CCT3, CCT4, CCT5, CCT6A, CCT7, CCT8, CD2, CD247, CD28, CD38, CD3D, CD3E, CD3G, CD4, CD44, CD48, CD5, CD6, CD70, CD74, CD8A, CD8B, CD99, CDC37, CDC42, CDSN, CELSR3, CENPF, CEP152, CFB, CFH, CFL1, CHCHD3, CHD3, CHMP4B, CHMP6, CKAP4, CKM, CKMT1A, CLIC1, CLINT1, CLPX, CLTC, CLU, CMPK1, CNBP, CNN2, COL1A1, COL1A2, COL2A1, COL5A1, COPA, COPB1, COPB2, COPG1, COPG2, CORO1A, COTL1, COX4I1, CPA4, CPOX, CPPED1, CRABP2, CRCT1, CRNN, CRYAB, CS, CSE1L, CSF2RB, CSK, CST1, CST2, CST3, CST4, CST6, CSTA, CSTB, CTBP1, CTSA, CTSB, CTSC, CTSD, CTSG, CTSH, CTSV, CYB5B, CYB5R3, CYC1, CYRIB, DARS1, DAZAP1, DBN1, DBNL, DBT, DCD, DCTN2, DDB1, DDOST, DDX17, DDX39A, DDX39B, DDX3X, DDX5, DDX6, DDX60L, DECR1, DEK, DIABLO, DIAPH1, DLD, DLST, DMBT1, DNAJA1, DNAJA2, DNAJB1, DNAJB11, DOCK2, DOCK8, DOK2, DPP3, DPP4, DPYSL2, DSC1, DSC3, DSG1, DSG4, DSP, DST, DTX3L, DUT, DYNC2H1, EBP, ECH1, ECI1, ECM1, EEF1A1, EEF1B2, EEF1D, EEF1G, EEF2, EFHD2, EIF2S1, EIF3I, EIF4A1, EIF4A3, EIF4G1, EIF4G2, EIF5A, EIF5AL1, EIF6, ELAVL1, EMD, EML2, ENO1, ENO2, ENO3, EPPK1, EPRS1, ERAP1, ERH, ERO1A, ERP29, ESYT1, ETFA, ETFB, EVL, EVPL, EZR, F2, FABP5, FAM120A, FAS, FASN, FAU, FBL, FBN1, FBXW11, FDPS, FERMT3, FGA, FGB, FGG, FH, FKBP1A, FKBP8, FLG, FLII, FLNA, FLNB, FLNC, FLOT1, FLOT2, FMNL1, FN1, FOCAD, FUBP1, FUS, FYB1, FYN, G3BP2, G6PD, GAB3, GALM, GANAB, GAPDH, GARS1, GBA1, GBP1, GBP2, GBP5, GC, GCN1, GDI2, GDPD3, GET3, GFUS, GGCT, GGH, GIGYF2, GIMAP1, GIMAP1-GIMAP5, GIMAP5, GLB1, GLG1, GLIPR2, GLO1, GLOD4, GLUD1, GLUL, GM2A, GMFG, GNAI2, GNAI3, GNB1, GNB2, GOLGA8Q, GORASP2, GOT1, GOT2, GPI, GPNMB, GRAP, GRAP2, GRB2, GRPEL1, GSDMA, GSR, GSS, GSTM2, GSTO1, GSTP1, GTF2I, GYG1, GZMA, GZMB, GZMK, H1-2, H1-3, H1-4, H1-5, H2AC14, H2AC6, H2BC13, H2BC21, H2BC26, H3C15, H4C1, HADHA, HADHB, HAGH, HAL, HBB, HCLS1, HDAC2, HDGF, HIC2, HINT1, HIVEP1, HK1, HLA-A, HLA-B, HLA-C, HLA-DPA1, HLA-DPB1, HLA-DQA1, HLA-DQB1, HLA-DRA, HLA-DRB1, HLA-E, HLCS, HMGB1, HMGB2, HMOX2, HNRNPA1, HNRNPA2B1, HNRNPA3, HNRNPC, HNRNPD, HNRNPF, HNRNPH1, HNRNPH3, HNRNPK, HNRNPL, HNRNPM, HNRNPR, HNRNPU, HNRNPUL1, HP, HPRT1, HPX, HSD17B10, HSP90AA1, HSP90AB1, HSP90B1, HSPA1B, HSPA2, HSPA4, HSPA5, HSPA6, HSPA8, HSPA9, HSPB1, HSPD1, HSPE1, HSPH1, HYOU1, ICAM3, IDE, IDH1, IDH2, IFI16, IFI35, IFITM1, IGF2R, IGK, IKZF1, IKZF3, IL16, IL36G, ILF2, ILF3, IMMT, INPP5D, IQGAP1, ISG15, ITGA3, ITGA4, ITGAL, ITGAM, ITGB2, ITGB7, ITIH2, IVL, JCHAIN, JUP, KARS1, KCNIP3, KHSRP, KIF5B, KLK1, KLK10, KLK5, KLK7, KNL1, KPLCE, KPNB1, KPRP, LACTB, LAMP1, LAMP2, LAMTOR1, LANCL1, LAP3, LARP4B, LASP1, LAT, LBR, LCE3D, LCK, LCN1, LCN2, LCP1, LCP2, LDHA, LDHB, LGALS1, LGALS3, LGALS3BP, LGALS7, LIMA1, LMAN1, LMAN2, LMNA, LMNB1, LMO7, LORICRIN, LOXHD1, LRCH4, LRPPRC, LRRC15, LRRC59, LRRFIP1, LRRFIP2, LSM12, LSM14A, LSP1, LTA4H, LTF, LUZP1, LY6D, LY6G6C, LYPD5, LYZ, LZTFL1, M6PR, MACROH2A1, MADD, MAGT1, MAN2B1, MAP4K1, MAP7D1, MAPK1, MAPRE1, MAT2A, MAT2B, MATR3, MBNL1, MBOAT7, MCCC1, MCCC2, MCM10, MCM2, MDH1, MDH2, ME1, ME2, METAP2, MGST3, MIF, MKI67, MLEC, MLF2, MMP25, MMP9, MPO, MPRIP, MSN, MT-CO2, MTCH2, MTDH, MTHFD1, MUC7, MUCL1, MVP, MX1, MX2, MYBPC2, MYH1, MYH10, MYH14, MYH2, MYH4, MYH6, MYH7, MYH8, MYH9, MYL1, MYL11, MYL12A, MYL6, MYL6B, MYO18A, MYO1B, MYO1C, MYO1D, MYO1E, MYO1F, MYO1G, MYO5A, MYO6, MYO9B, MZB1, NACA, NAGK, NANS, NAP1L1, NAP1L4, NASP, NCCRP1, NCK1, NCK2, NCKAP1L, NCOR2, NDRG1, NDUFB5, NDUFS1, NDUFS3, NDUFV1, NEB, NEU2, NFATC2, NFKB1, NHERF1, NME1, NME2, NMI, NONO, NPEPPS, NPM1, NUCB1, NUCB2, NUCLEOLIN, NUDT5, NUFIP2, NUMA1, OAS2, OBSCN, OCIAD1, OGDH, OPA1, OSTF1, OTUB1, OXCT1, P4HB, PA2G4, PABPC1, PABPN1, PAFAH1B1, PAICS, PALM2AKAP2, PARK7, PARP14, PARP9, PAX6, PC, PCBP1, PCBP2, PCCA, PCCB, PCM1, PCMT1, PCNA, PDCD4, PDHA2, PDHB, PDIA3, PDIA4, PDIA6, PEBP1, PEPD, PERP, PFKL, PFKM, PFN1, PGAM1, PGAM5, PGC, PGD, PGK1, PGM1, PGM2, PGRMC2, PHB1, PHB2, PHGDH, PIGR, PIK3R1, PIP, PITHD1, PITPNB, PKM, PKP1, PKP3, PLBD1, PLCG1, PLEC, PLG, PLP2, PM20D1, PNP, POF1B, POLDIP3, PON1, POTEE, POTEF, POTEJ, PPA1, PPIA, PPIB, PPL, PPP1CA, PPP1CB, PPP1CC, PPP1R12A, PPP1R18, PPP1R9B, PPP2R1A, PPP2R3B, PPP3CA, PPP6C, PPP6R1, PPP6R3, PPT1, PRADC1, PRB1, PRB2, PRB3, PRB4, PRDX1, PRDX2, PRDX3, PRDX5, PRDX6, PREP, PRKACA, PRKACB, PRKAR1A, PRKCSH, PRKDC, PRPS1, PRRC2A, PRRC2C, PRSS3, PSD4, PSMA1, PSMA2, PSMA3, PSMA4, PSMA5, PSMA6, PSMA7, PSMB1, PSMB10, PSMB2, PSMB3, PSMB4, PSMB5, PSMB6, PSMB8, PSMB9, PSMC1, PSMC2, PSMC3, PSMC4, PSMC5, PSMC6, PSMD1, PSMD10, PSMD11, PSMD12, PSMD13, PSMD14, PSMD2, PSMD3, PSMD4, PSMD6, PSMD7, PSMD8, PSME1, PSME2, PTBP1, PTBP3, PTGES3, PTMA, PTPN1, PTPRC, PTPRCAP, PYGM, QSOX1, RAB10, RAB11A, RAB11FIP1, RAB14, RAB1B, RAB27A, RAB2A, RAB5C, RAB6A, RAB7A, RAB8A, RAB8B, RAC2, RACK1, RAD23B, RAI14, RALA, RALY, RAN, RANBP1, RAP1A, RAP1B, RAP2B, RASAL3, RASGRF2, RB1CC1, RBBP4, RBBP7, RBM14, RBMX, RCN2, RDH11, REEP5, RELA, RHOA, RHOG, RIMBP3, RNASE7, RNF213, RNH1, RPA1, RPA2, RPL10, RPL10A, RPL11, RPL12, RPL13, RPL13A, RPL14, RPL15, RPL17, RPL18, RPL18A, RPL19, RPL21, RPL22, RPL23, RPL23A, RPL24, RPL26, RPL27, RPL27A, RPL28, RPL29, RPL3, RPL30, RPL31, RPL32, RPL34, RPL35, RPL35A, RPL36, RPL36AL, RPL37A, RPL38, RPL4, RPL5, RPL6, RPL7, RPL7A, RPL8, RPLP0, RPLP1, RPLP2, RPN1, RPN2, RPS10, RPS11, RPS12, RPS13, RPS14, RPS15A, RPS16, RPS17, RPS18, RPS19, RPS2, RPS20, RPS21, RPS23, RPS24, RPS25, RPS26, RPS27, RPS27L, RPS28, RPS3, RPS3A, RPS4X, RPS6, RPS6KA1, RPS7, RPS8, RPS9, RPSA, RRBP1, RRM2B, RTN3, RUVBL1, RUVBL2, S100A11, S100A14, S100A16, S100A2, S100A3, S100A4, S100A6, S100A7, S100A8, S100A9, S100P, SAMHD1, SAMM50, SAR1A, SAR1B, SBSN, SCFD1, SDF2L1, SDHA, SDHB, SDR9C7, SEC11A, SEC13, SEC22B, SEC61A1, SEC61B, SELENBP1, SEMG1, SEMG2, SEPTIN1, SEPTIN6, SEPTIN7, SEPTIN9, SERBP1, SERPINA1, SERPINA12, SERPINA3, SERPINB1, SERPINB12, SERPINB13, SERPINB2, SERPINB3, SERPINB4, SERPINB5, SERPINB7, SERPINB8, SERPINB9, SERPIND1, SET, SFN, SFPQ, SFXN1, SH3GLB2, SH3KBP1, SHMT2, SHROOM3, SIPA1, SIPA1L1, SIT1, SKAP1, SKP1, SLC25A11, SLC25A3, SLC25A4, SLC25A5, SLC2A3, SLC3A2, SLC4A1, SLPI, SMAP2, SNAP23, SNRPB, SNRPD2, SNRPD3, SNX1, SOD1, SOS1, SOS2, SPATA7, SPCS2, SPCS3, SPIN4, SPN, SPRR1A, SPRR1B, SPRR2B, SPRR2E, SPRR3, SPTAN1, SPTBN1, SPTLC1, SQOR, SQSTM1, SRGAP1, SRP14, SRPRB, SRSF1, SRSF2, SRSF6, SRSF7, SSBP1, SSH1, SSH2, SSR1, SSR4, ST13, STAT1, STAT3, STAT5A, STATH, STIM1, STING1, STIP1, STK4, STMN1, STOM, STOML2, STRAP, STT3B, STX3, STXBP2, SUB1, SUCLG1, SUCLG2, SUGT1, SUN2, SURF4, SYNCRIP, SYNE1, SYNE2, SYPL1, SYT7, TADA2B, TAGLN2, TALDO1, TAP1, TAP2, TAPBP, TARDBP, TBC1D2B, TCN1, TCP1, TES, TF, TFRC, TGM1, TGM3, TGM5, THEMIS, THRAP3, TKT, TLN1, TMED10, TMED2, TMED9, TMEM33, TMOD2, TMOD3, TMPO, TMSB4X, TMX1, TNNI1, TOMM40, TOMM70, TOP1, TOR1AIP1, TP53BP1, TPI1, TPM1, TPM3, TPM4, TPP1, TPP2, TPT1, TRA, TRA2B, TRABD, TRADD, TRAF3IP3, TRAT1, TRB, TRIM21, TRIM28, TRIM29, TRIM46, TSN, TTBK2, TTN, TTR, TUBA1A, TUBA1B, TUBA1C, TUBA4A, TUBAL3, TUBB, TUBB2B, TUBB4B, TUBB6, TUFM, TWF1, TWF2, TXN, TXNDC5, TXNRD1, TYMP, UBA1, UBA52, UBASH3A, UBE2L5, UBE2M, UBR5, UCHL5, UGGT1, UGP2, UQCRC1, UQCRC2, USP34, USP5, UTP4, VAPA, VAPB, VASP, VAV1, VCL, VCP, VDAC1, VDAC2, VDAC3, VIM, VPS29, VSIG8, WARS1, WDR1, XRCC5, XRCC6, XRN1, YARS1, YBX1, YTHDF2, YTHDF3, YWHAB, YWHAE, YWHAG, YWHAH, YWHAQ, YWHAZ, ZAP70, ZBED1, ZG16B, ZNF652

Column: JEM_20211295_DataS1.xlsx-all_interactions-names_primary
Genes (1120): A1BG, A2M, A2ML1, ACAA2, ACACA, ACADVL, ACAP1, ACAT1, ACO2, ACP1, ACP3, ACTA1, ACTA2, ACTB, ACTBL2, ACTC1, ACTG1, ACTG2, ACTL6A, ACTN1, ACTN3, ACTN4, ACTR2, ACTR3, ADA, ADD1, ADD3, ADGRE5, ADRM1, AGT, AHCY, AHNAK, AHSA1, AHSG, AIFM1, AK1, AK2, AKNA, AKR1A1, ALDH9A1, ALDOA, ALDOC, ALOX12B, ALOX5AP, ALYREF, ANKLE2, ANKRD44, ANP32B, ANP32E, ANXA1, ANXA11, ANXA3, ANXA4, ANXA5, ANXA6, ANXA7, APBB1IP, APEH, APMAP, APOA1, APOA2, APOA4, APOB, APOBEC3G, APOC3, APOD, APOE, APOH, APOL2, APRT, ARCN1, ARF6, ARG1, ARHGAP25, ARHGAP30, ARHGAP45, ARHGAP9, ARHGDIA, ARHGDIB, ARHGEF1, ARHGEF17, ARHGEF6, ARL6IP5, ARPC1A, ARPC1B, ARPC2, ARPC3, ARPC4, ARPC5, ARPC5L, ASAH1, ASPRV1, ASXL1, ATIC, ATL3, ATP1A1, ATP1B3, ATP2A1, ATP5F1A, ATP5F1B, ATP5F1C, ATP5F1D, ATP5MF, ATP5PB, ATP5PD, ATP5PO, ATP6V1A, ATXN2L, AZGP1, B2M, BAG2, BAX, BCAP31, BCLAF1, BLMH, BPIFA1, BPIFA2, BPIFB1, BSG, BST2, BTN1A1, BZW1, C1QBP, C2CD2L, C4BPA, C6orf58, CA6, CAB39, CACNB3, CAD, CALML3, CALML5, CALR, CALU, CAMSAP2, CAND1, CANX, CAP1, CAPG, CAPN1, CAPN2, CAPNS1, CAPZA1, CAPZA2, CAPZB, CASP14, CASP3, CAST, CAT, CBFB, CBX3, CCAR2, CCT2, CCT3, CCT4, CCT5, CCT6A, CCT7, CCT8, CD2, CD247, CD28, CD38, CD3D, CD3E, CD3G, CD4, CD44, CD48, CD5, CD6, CD70, CD74, CD8A, CD99, CDC37, CDC42, CDSN, CELSR3, CENPF, CEP152, CFB, CFH, CFL1, CHCHD3, CHD3, CHMP4B, CHMP6, CKAP4, CKM, CKMT1A, CLIC1, CLINT1, CLPX, CLTC, CLU, CMPK1, CNBP, CNN2, COL1A1, COL1A2, COL2A1, COL5A1, COPA, COPB1, COPB2, CORO1A, COTL1, COX4I1, CPA4, CPOX, CPPED1, CRCT1, CRNN, CRYAB, CS, CSE1L, CSF2RB, CSK, CST1, CST2, CST3, CST4, CST6, CSTA, CSTB, CTSA, CTSB, CTSC, CTSD, CTSG, CTSH, CTSV, CYB5B, CYB5R3, CYC1, CYRIB, DARS1, DAZAP1, DBN1, DBNL, DBT, DCD, DCTN2, DDB1, DDOST, DDX17, DDX39A, DDX5, DDX6, DDX60L, DECR1, DEK, DIABLO, DIAPH1, DLD, DLST, DMBT1, DNAJA1, DNAJA2, DNAJB1, DNAJB11, DOCK2, DOCK8, DOK2, DPP3, DPP4, DPYSL2, DSC1, DSC3, DSG1, DSG4, DSP, DST, DTX3L, DUT, DYNC2H1, EBP, ECH1, ECI1, ECM1, EEF1B2, EEF1D, EEF1G, EEF2, EFHD2, EIF2S1, EIF3I, EIF4A1, EIF4A3, EIF4G1, EIF4G2, EIF6, ELAVL1, EMD, EML2, ENO1, ENO2, ENO3, EPPK1, EPRS1, ERAP1, ERH, ERO1A, ERP29, ESYT1, ETFA, ETFB, EVL, EVPL, EZR, F2, FABP5, FAM120A, FAS, FASN, FAU, FBN1, FBXW11, FDPS, FERMT3, FGA, FGB, FGG, FH, FKBP1A, FKBP8, FLG, FLII, FLNA, FLNB, FLNC, FLOT1, FLOT2, FMNL1, FN1, FOCAD, FUBP1, FUS, FYB1, G3BP2, G6PD, GAB3, GALM, GANAB, GAPDH, GARS1, GBA1, GBP5, GC, GCN1, GDI2, GDPD3, GET3, GFUS, GGCT, GGH, GIGYF2, GIMAP1, GIMAP1-GIMAP5, GIMAP5, GLB1, GLG1, GLIPR2, GLO1, GLOD4, GLUL, GM2A, GNAI2, GNAI3, GNB1, GNB2, GORASP2, GOT1, GOT2, GPI, GPNMB, GRAP, GRAP2, GRB2, GRPEL1, GSDMA, GSR, GSS, GSTO1, GSTP1, GTF2I, GYG1, GZMA, GZMK, H1-2, H1-3, H1-4, H1-5, H4C1, HADHA, HADHB, HAGH, HAL, HCLS1, HDGF, HIC2, HINT1, HIVEP1, HK1, HLA-A, HLA-B, HLA-C, HLA-DPA1, HLA-DPB1, HLA-DQB1, HLA-DRA, HLA-E, HLCS, HMGB1, HMGB2, HMOX2, HNRNPA1, HNRNPA2B1, HNRNPA3, HNRNPC, HNRNPF, HNRNPH1, HNRNPH3, HNRNPK, HNRNPL, HNRNPM, HNRNPR, HNRNPU, HNRNPUL1, HP, HPRT1, HPX, HSD17B10, HSP90AA1, HSP90AB1, HSP90B1, HSPA2, HSPA4, HSPA5, HSPA8, HSPA9, HSPB1, HSPD1, HSPE1, HSPH1, HYOU1, ICAM3, IDE, IDH1, IDH2, IFI16, IFI35, IGF2R, IGK, IKZF1, IKZF3, IL16, IL36G, ILF2, ILF3, IMMT, INPP5D, IQGAP1, ISG15, ITGA3, ITGA4, ITGAL, ITGAM, ITGB2, ITGB7, ITIH2, IVL, JCHAIN, JUP, KARS1, KCNIP3, KHSRP, KLK1, KLK10, KLK5, KLK7, KNL1, KPLCE, KPNB1, KPRP, LACTB, LAMP1, LAMP2, LAMTOR1, LANCL1, LAP3, LARP4B, LASP1, LAT, LBR, LCE3D, LCK, LCN1, LCN2, LCP1, LCP2, LDHA, LDHB, LGALS1, LGALS3, LGALS3BP, LGALS7, LIMA1, LMAN1, LMAN2, LMNA, LMNB1, LMO7, LORICRIN, LOXHD1, LRCH4, LRPPRC, LRRC15, LRRC59, LRRFIP1, LRRFIP2, LSM12, LSM14A, LSP1, LTA4H, LTF, LUZP1, LY6D, LY6G6C, LYPD5, LYZ, LZTFL1, M6PR, MADD, MAGT1, MAN2B1, MAP4K1, MAP7D1, MAPRE1, MAT2A, MAT2B, MATR3, MBNL1, MBOAT7, MCCC1, MCCC2, MCM10, MCM2, MDH1, MDH2, ME1, METAP2, MGST3, MIF, MKI67, MLEC, MLF2, MMP25, MMP9, MPO, MPRIP, MSN, MT-CO2, MTCH2, MTDH, MTHFD1, MUC7, MUCL1, MVP, MX1, MX2, MYBPC2, MYH1, MYH10, MYH14, MYH2, MYH4, MYH6, MYH7, MYH8, MYH9, MYL1, MYL11, MYL6, MYL6B, MYO18A, MYO1B, MYO1C, MYO1D, MYO1E, MYO1F, MYO1G, MYO5A, MYO6, MYO9B, MZB1, NACA, NAGK, NANS, NAP1L1, NAP1L4, NASP, NCCRP1, NCK1, NCK2, NCKAP1L, NDRG1, NDUFB5, NDUFS1, NDUFS3, NDUFV1, NEB, NEU2, NFATC2, NFKB1, NHERF1, NME1, NME2, NMI, NONO, NPEPPS, NPM1, NUCB1, NUCB2, NUCLEOLIN, NUDT5, NUFIP2, NUMA1, OAS2, OBSCN, OCIAD1, OGDH, OPA1, OSTF1, OTUB1, OXCT1, P4HB, PA2G4, PABPC1, PABPN1, PAFAH1B1, PAICS, PALM2AKAP2, PARK7, PARP14, PARP9, PAX6, PC, PCBP1, PCCA, PCCB, PCM1, PCMT1, PCNA, PDCD4, PDHA2, PDHB, PDIA3, PDIA4, PDIA6, PEBP1, PEPD, PERP, PFKL, PFKM, PFN1, PGAM1, PGAM5, PGC, PGD, PGK1, PGM1, PGM2, PGRMC2, PHB1, PHB2, PHGDH, PIGR, PIK3R1, PIP, PITHD1, PITPNB, PKM, PKP1, PKP3, PLBD1, PLCG1, PLEC, PLG, PLP2, PM20D1, PNP, POF1B, POLDIP3, PON1, POTEE, POTEF, POTEJ, PPA1, PPIA, PPIB, PPL, PPP1CA, PPP1CB, PPP1CC, PPP1R12A, PPP1R18, PPP1R9B, PPP2R1A, PPP6C, PPP6R1, PPP6R3, PPT1, PRADC1, PRB1, PRB2, PRB3, PRB4, PRDX1, PRDX2, PRDX3, PRDX5, PRDX6, PREP, PRKACA, PRKACB, PRKAR1A, PRKCSH, PRKDC, PRRC2A, PRRC2C, PRSS3, PSD4, PSMA1, PSMA2, PSMA3, PSMA4, PSMA5, PSMA6, PSMA7, PSMB1, PSMB10, PSMB2, PSMB3, PSMB4, PSMB5, PSMB6, PSMB8, PSMB9, PSMC1, PSMC2, PSMC3, PSMC4, PSMC5, PSMC6, PSMD1, PSMD10, PSMD11, PSMD12, PSMD13, PSMD14, PSMD2, PSMD3, PSMD4, PSMD6, PSMD7, PSMD8, PSME1, PSME2, PTBP3, PTGES3, PTMA, PTPN1, PTPRC, PTPRCAP, PYGM, QSOX1, RAB10, RAB11FIP1, RAB14, RAB27A, RAB5C, RAB7A, RAB8A, RAB8B, RAC2, RACK1, RAD23B, RAI14, RALY, RAN, RANBP1, RAP1A, RAP1B, RASAL3, RB1CC1, RBBP4, RBBP7, RBM14, RBMX, RCN2, RDH11, REEP5, RELA, RHOA, RHOG, RNASE7, RNF213, RNH1, RPA1, RPA2, RPL10, RPL10A, RPL11, RPL12, RPL13, RPL13A, RPL14, RPL15, RPL17, RPL18, RPL18A, RPL19, RPL21, RPL22, RPL23, RPL23A, RPL24, RPL27, RPL27A, RPL28, RPL29, RPL3, RPL30, RPL31, RPL32, RPL34, RPL35, RPL35A, RPL36, RPL37A, RPL38, RPL4, RPL5, RPL6, RPL7, RPL7A, RPL8, RPLP1, RPLP2, RPN1, RPN2, RPS10, RPS11, RPS12, RPS13, RPS14, RPS15A, RPS16, RPS17, RPS18, RPS19, RPS2, RPS20, RPS21, RPS23, RPS24, RPS25, RPS26, RPS27, RPS27L, RPS28, RPS3, RPS3A, RPS4X, RPS6, RPS6KA1, RPS7, RPS8, RPS9, RPSA, RRBP1, RRM2B, RUVBL1, RUVBL2, S100A11, S100A14, S100A16, S100A2, S100A3, S100A4, S100A6, S100A7, S100A8, S100A9, S100P, SAMHD1, SAMM50, SAR1A, SAR1B, SBSN, SCFD1, SDF2L1, SDHA, SDHB, SDR9C7, SEC11A, SEC13, SEC22B, SEC61A1, SEC61B, SELENBP1, SEMG1, SEMG2, SEPTIN1, SEPTIN7, SEPTIN9, SERBP1, SERPINA1, SERPINA12, SERPINA3, SERPINB1, SERPINB12, SERPINB13, SERPINB2, SERPINB3, SERPINB4, SERPINB5, SERPINB7, SERPINB8, SERPINB9, SERPIND1, SFN, SFPQ, SFXN1, SH3KBP1, SHMT2, SHROOM3, SIPA1, SIPA1L1, SIT1, SKAP1, SKP1, SLC25A11, SLC25A3, SLC25A4, SLC25A5, SLC3A2, SLC4A1, SLPI, SMAP2, SNAP23, SNRPD2, SNRPD3, SNX1, SOD1, SOS1, SOS2, SPATA7, SPCS2, SPCS3, SPIN4, SPN, SPRR1A, SPRR1B, SPRR3, SPTAN1, SPTBN1, SPTLC1, SQOR, SQSTM1, SRGAP1, SRP14, SRPRB, SRSF1, SRSF2, SRSF7, SSBP1, SSH1, SSH2, SSR1, SSR4, STAT1, STAT3, STATH, STIM1, STING1, STIP1, STK4, STMN1, STOM, STOML2, STRAP, STT3B, STX3, STXBP2, SUB1, SUCLG1, SUCLG2, SUGT1, SUN2, SURF4, SYNCRIP, SYNE1, SYNE2, SYPL1, SYT7, TADA2B, TAGLN2, TALDO1, TAP1, TAP2, TAPBP, TARDBP, TBC1D2B, TCN1, TCP1, TES, TF, TFRC, TGM1, TGM3, TGM5, THEMIS, THRAP3, TKT, TLN1, TMED10, TMED2, TMED9, TMEM33, TMOD2, TMOD3, TMPO, TMSB4X, TMX1, TNNI1, TOMM40, TOMM70, TOP1, TOR1AIP1, TP53BP1, TPI1, TPM1, TPM3, TPM4, TPP1, TPP2, TPT1, TRA2B, TRABD, TRADD, TRAF3IP3, TRAT1, TRIM21, TRIM28, TRIM29, TRIM46, TSN, TTBK2, TTN, TTR, TUBA1A, TUBA1B, TUBA1C, TUBA4A, TUBAL3, TUBB, TUBB4B, TUBB6, TUFM, TWF1, TWF2, TXN, TXNDC5, TXNRD1, TYMP, UBA1, UBASH3A, UBE2M, UBR5, UCHL5, UGGT1, UGP2, UQCRC1, UQCRC2, USP34, USP5, UTP4, VAPA, VAPB, VASP, VAV1, VCL, VCP, VDAC1, VDAC2, VDAC3, VIM, VPS29, VSIG8, WARS1, WDR1, XRCC5, XRCC6, XRN1, YARS1, YBX1, YTHDF2, YTHDF3, YWHAB, YWHAE, YWHAG, YWHAH, YWHAQ, YWHAZ, ZAP70, ZBED1, ZG16B
